Source: Rummagene, which extracts columns of genes from supplementary tables. Genes are given as human symbols even where the study used another organism, and not in the table's order.

Genes (43): MMP3, TIMP1, MMP1, IL23A, PCK1, CCL25, PECAM1, TDO2, IL2RA, SELL, VWF, MMP7, C3, C4BPB, CHI3L1, CXCL8, CCL2, CD55, S100A8, CXCL9, CCL20, IL17A, CXCL10, NOS2, CXCL2, IFNG, CXCL1, ALDOB, ABCB1, CSTA, ITGB2, CCR9, IL13, DEFA5, LTB, CXCL3, UBD, CXCR1, SOD2, FPR1, TFF1, DEFA6, CXCL11
Column: JIR2018-9208274.nxml--Gene
Caption: vs. C, we found two transcripts upregulated in UC and five upregulated in CD (**Table 3**)  The table shows the transcripts that differed by >2.0 fold with p < 0.05 in inflamed mucosa (IM) and noninflamed mucosa (NM) of UC and CD patients compared with healthy controls. Genes are arranged by alphabetic order. Italic fonts indicate genes differentially expressed both in NM and IM compared to controlsIM (n = 21) vs. C (n = 21)FCABCB1ALDOBC3C4BPBCCL11CCL2CCL20CCL25CCR9CD55CHI3L1CSTACXCL1CXCL10CXCL11CXCL2CXCL3CXCL9CXCR1DEFA5DEFA6FPR1IFNGIL13IL17AIL1RNIL23AIL2RACXCL8ITGB2LCN2LTBMMP1MMP10MMP3MMP7MUC1NOS2PCK1PECAM1S100A8S100A9SELLSOD2TDO2TFF1TIMP1UBDVWF

Paper: PMC6207860
